Paper: PMC4984915
Gene lists read by software from the paper's tables and supplementary files (Rummagene). Names were converted to human gene symbols, whatever the organism studied; row order is not kept.

Column: bjc201674a.nxml--Unnamed_0
Caption: results of prognostic analyses of each gene at the 75th percentile are summarised in **Table 4**  Multivariate analyses of target genes in terms of PFS and OS when cutoff values were determined as 75th percentile of relative mRNA values of each geneERBB2LowHighMETVEGFAPTENERCC1EREG(AREG)a
Genes (6): ERBB2, ERCC1, EREG, MET, PTEN, VEGFA
